Source: Rummagene, which extracts columns of genes from supplementary tables. Genes are given as human symbols even where the study used another organism, and not in the table's order.

Genes (88): ACTA1 ACTA2 ACTB ACTBL2 DDX17 DDX5 EEF1A1 EEF1A2 GAPDH H1-1 H1-2 H1-3 H1-4 H1-6 H2AC19 H2AC21 H2AC4 H2AX H2BC11 H4C15 HNRNPA1 HNRNPA2B1 HNRNPF HNRNPH1 HNRNPH2 HNRNPK HNRNPM HNRNPU HSP90AA1 HSP90AB1 HSPA1A HSPA1L HSPA2 HSPA5 HSPA6 HSPA8 HSPA9 HSPD1 KRT1 KRT10 KRT13 KRT14 KRT15 KRT16 KRT17 KRT18 KRT19 KRT2 KRT27 KRT4 KRT5 KRT6A KRT6B KRT75 KRT76 KRT77 KRT79 KRT8 KRT9 NPM1 NUCLEOLIN PKM POTEE PRDX1 RPL13 RPL23 RPL23A RPS14 RPS18 RPS27A RPS3 RPS4X SLC25A5 TUBA1B TUBA1C TUBA3C TUBA4A TUBAL3 TUBB TUBB2A TUBB2B TUBB3 TUBB4A TUBB4B TUBB6 UBA52 VIM YBX1
Column: elife-28270-fig3-data2.xlsx-CRAPome_spurious-Figure_3_-_Source_data_2_Top_CRAPome_members_that_appear_at_50_frequency
Caption: as commonly occurring spurious interactors in LC/MS experiments as indicated in the CRAPome database (**Figure 3—source data 2**)  Top CRAPome members that appear at 50% frequency

Genes (428): ABCF2 ABCF3 ACADL ACSBG1 ACSL3 ACSL4 ACSS2 ACTG1 ACTR2 ADAM22 ADCY5 ADD3 ADGRB1 ADGRB2 ADGRL3 ADPRH AFG3L2 AIMP1 AJAP1 ALCAM ALDH18A1 ALDOC ALG2 ANK2 ANKMY2 ANKRD17 AP1B1 AP2A1 AP2B1 AP2M1 AP2S1 AP3B2 AP3M2 APLP2 APP ARC ARFGEF3 ARHGAP32 ARHGAP39 ARHGDIA ARHGEF9 ARMC10 ARPC1A ARRB1 ASRGL1 ATL1 ATP1A1 ATP1B1 ATP1B2 ATP1B3 AVL9 BCAN BCL2L13 BORCS6 BSG CA2 CACNA1B CACNA1E CACNA2D1 CACNA2D2 CACNA2D3 CACNB1 CACNB3 CACNB4 CADM2 CADM3 CADPS CAND1 CANX CAPN2 CAPZA2 CC2D1A CCDC9 CCDC92 CD200 CD47 CDH10 CDH20 CDH9 CDKL5 CDS2 CEP131 CHCHD3 CHCHD6 CLSTN3 CLU CNKSR2 CNRIP1 CNTN1 CNTNAP1 CNTNAP4 COTL1 CPEB2 CPEB3 CPNE6 CPT1A CSMD1 CSMD3 CSNK1A1 CSNK1D CSNK1E CUL1 CUL2 CUL3 CYC1 CYFIP1 CYFIP2 CYP46A1 CYRIA CYRIB CYTH2 DCAF8 DCC DCLK1 DDB1 DMD DNAJA1 DNAJC6 DNM1L DNM3 DPP10 DPP3 DPP6 DTNA DVL1 DVL3 DYNC1I2 DYNLL1 DYNLL2 ECHS1 ECI1 EEF1G EEF2 EIF2B5 EIF4A2 ELFN1 ELFN2 ELMO1 EMD ENAH EPDR1 EPHB6 EPN1 ERBB4 ERLIN1 ESD EVL EXOC1 EXOC3 EXOC7 EXOC8 FASN FBXO41 FILIP1 FLRT2 GABBR1 GABBR2 GABRA1 GABRA2 GABRA3 GABRA4 GABRA5 GABRB1 GABRB2 GABRB3 GABRD GABRG1 GABRG2 GABRG3 GFAP GFPT1 GLCCI1 GLG1 GLRB GNA13 GNAI1 GNAI2 GNAL GNAO1 GNAQ GNAZ GNB1 GNB2 GNB5 GNG2 GNL1 GPD1L GPHN GPSM1 GRIK2 GRIN1 GRK2 GRM4 GRM5 GSE1 GSK3A GSTZ1 GUCY1A2 HADHB HBS1L HCN1 HCN2 HDLBP HEPACAM HOMER1 HOOK3 HSD17B8 HSPA4L HSPA5 HSPH1 HYOU1 ICAM5 IFT74 IFT81 IGSF9B IMMT IMPACT INSRR INSYN2A IPO9 IQSEC2 IQSEC3 ITM2B ITM2C KBTBD7 KCNA1 KCNA2 KCNA3 KCNB1 KCTD12 KCTD16 KCTD8 KIF3A KIF3B KPNB1 L1CAM LANCL1 LANCL2 LGI1 LHFPL4 LIN7A LRRC7 LSAMP LZTS3 MAEA MAG MAGI3 MAPRE2 MDGA2 MFN2 MGLL MIGA2 MINK1 MMUT MOG MPST MYH10 MYO6 NAPA NAPB NAPEPLD NBEA NCDN NCKAP1 NCKIPSD NDUFS1 NDUFS3 NECTIN3 NEDD4L NEFL NFASC NGEF NGLY1 NLGN1 NLGN2 NLGN3 NLGN4X NOTCH1 NPEPPS NPTN NRCAM NRXN2 NRXN3 NTM OPA1 OS9 PACSIN1 PAFAH1B1 PAK5 PANK4 PDE1B PDXK PEBP1 PFKL PFN1 PGRMC1 PHB1 PHB2 PIANP PLCD1 PLD3 PLPP3 PLPPR4 PLXDC1 PPM1E PPP1CA PPP1CB PPP1CC PRKACA PRKACB PRKCA PRKCG PRMT1 PRRT2 PSAT1 PSMC3 PSMD9 PTPRD PTPRS RAB14 RAB1B RAB21 RAB33B RAB3A RAB3C RAB4B RAB5A RAB5B RACK1 RAP2B RCN2 RELN RHOT1 RIC8A RMDN2 RMDN3 ROGDI RPN2 RPS2 RPS9 RUFY3 SAMM50 SCAMP3 SEC23A SEC23B SHC3 SHISA7 SLC12A5 SLC1A1 SLC1A3 SLC24A2 SLC25A11 SLC25A23 SLC25A3 SLC25A4 SLC25A5 SLC27A1 SLC2A3 SLC4A10 SLC6A1 SLITRK2 SLITRK3 SLITRK5 SNAP47 SNAP91 SNTA1 SPATS2 SQSTM1 SRR STOX2 STX1A STX1B SV2A SV2B SYP SYT11 TAOK3 TARDBP TARS1 TBC1D15 TBC1D17 TBC1D24 TBC1D8 TECR TENM2 TENM3 TFRC THSD7A THY1 TJP1 TMEM132B TMEM65 TMPRSS13 TMX4 TNR TNRC6B TPGS2 TPM3 TRHDE TRIM3 TRIM32 TRIM9 TTYH3 TXLNA UBA1 UCHL1 USP9X VAPA VAPB VARS1 VDAC1 VDAC3 VPS29 VPS33B VPS35 VPS4A VPS50 VPS52 WASF1 WWC1 WWC2 YWHAB YWHAE YWHAG YWHAH YWHAZ ZER1 ZWINT
Column: elife-28270-fig4-data1.xlsx-Inhibitory_Synaptic_proteome-SYMBOL
Caption: al., 2016; Nakamura et al., 2016; Schwenk et al., 2016; Uezu et al., 2016 (**Figure 4—source data 1**)  Interactome mapping at excitatory and inhibitory synapses

Genes (76): ACAT1 ACO2 ACTN4 ARHGEF7 ATP1A2 ATP1A3 ATP2A2 ATP2B2 ATP2B4 ATP5F1B ATP5F1C ATP6V0A1 ATP6V0D1 ATP6V1E1 BASP1 BSN CACNA1A CAMK2D CAMK2G CCT2 CCT5 CCT6A CFL1 CKB CMPK1 COXFA4 CRMP1 CSNK2A1 CTNNA2 DBT DCTN2 DDX1 DDX3X DDX5 DLD DLST DNAJA3 DNM1 DPYSL2 DYNC1LI1 FUS GPM6A GRIA1 GRIA2 GRID2 GRM1 HK1 INA KCNAB2 MDH2 NDUFA10 NDUFA8 NDUFA9 NEFM NETO2 NTRK2 PDIA6 PPFIA3 PPP2CA RAB11FIP5 RAB2A SFPQ SFXN3 SLC1A2 SLC25A22 SLC8A2 SNAP25 SRCIN1 STK39 STOML2 SYNGR3 SYT1 TCP1 TRIO VCP YWHAQ
Column: elife-28270-fig4-data1.xlsx-Interactome_E-KCC2_interactome_mapped_exclusively_to_excitatory_synapse_proteomes_77_proteins
Caption: al., 2016; Nakamura et al., 2016; Schwenk et al., 2016; Uezu et al., 2016 (**Figure 4—source data 1**)  Interactome mapping at excitatory and inhibitory synapses

Genes (30): AP2B1 ATP1A1 CACNA1E CANX DCLK1 FASN GABBR1 GABRA1 GNB1 GRIK2 GRIN1 GRM5 MAG NDUFS1 NEDD4L NLGN2 PACSIN1 PPP1CA PRKCA SEC23A SLC12A5 SLC25A11 SLC25A3 SLC4A10 STX1B TNR TRIM3 YWHAE YWHAG YWHAZ
Column: elife-28270-fig4-data1.xlsx-Interactome_with_both_E_I-KCC2_interactome_mapped_to_both_excitatory_and_inhibitory_synapse_proteomes_30_proteins
Caption: al., 2016; Nakamura et al., 2016; Schwenk et al., 2016; Uezu et al., 2016 (**Figure 4—source data 1**)  Interactome mapping at excitatory and inhibitory synapses

Genes (70): ACOX3 ADGRL2 ADORA3 APBA1 ATP5PD ATP5PO ATP6V1F BDNF C1QA C1QB C1QC CAPN1 CAPRIN1 CKMT1A COX4I1 COX5A COX6C CPSF6 CRTC1 DDX17 DHX9 DPYSL3 EDC4 EWSR1 FLII FXYD7 GLS GPR39 GPR50 GTF2I HELB HMCN2 HTR2A HTT IGF1 JAGN1 KIF21B LGI3 NARS1 NDUFA2 NDUFS5 NDUFS8 NUDT21 OXTR PC PITPNM2 PKM PPIA PTN RAB11B RAB3IP RNF8 RTCB SIRT2 SLC12A6 SLC12A9 SLC2A1 SLC44A1 SNRPA SPTBN1 STMN2 STRN3 TGFB2 TUBB3 TUBB4A TUBB4B UQCR11 USP24 WNK1 WWP1
Column: elife-28270-fig4-data1.xlsx-Interactome_with_neither_E_or_I-KCC2_interactome_not_mapped_with_either_excitatory_or_inhibitory_synapse_proteomes_70_proteins
Caption: al., 2016; Nakamura et al., 2016; Schwenk et al., 2016; Uezu et al., 2016 (**Figure 4—source data 1**)  Interactome mapping at excitatory and inhibitory synapses

Genes (179): ACAT1 ACO2 ACOX3 ACTN4 ADGRL2 ADORA3 AP2B1 APBA1 ARHGEF7 ATP1A1 ATP1A2 ATP1A3 ATP2A2 ATP2B2 ATP2B4 ATP5F1B ATP5F1C ATP5PD ATP5PO ATP6V0A1 ATP6V0D1 ATP6V1E1 ATP6V1F BASP1 BDNF BSN C1QA C1QB C1QC CACNA1A CACNA1E CAMK2D CAMK2G CANX CAPN1 CAPRIN1 CCT2 CCT5 CCT6A CD47 CFL1 CKB CMPK1 COX4I1 COX5A COX6C COXFA4 CPSF6 CRMP1 CRTC1 CSNK2A1 CTNNA2 DBT DCLK1 DCTN2 DDX1 DDX17 DDX3X DDX5 DHX9 DLD DLST DNAJA3 DNM1 DPYSL2 DPYSL3 DYNC1LI1 EDC4 EPB41L1 EWSR1 FASN FLII FUS FXYD7 GABBR1 GABRA1 GLS GNB1 GPM6A GPR39 GPR50 GRIA1 GRIA2 GRID2 GRIK2 GRIN1 GRM1 GRM5 GTF2I HELB HK1 HMCN2 HTR2A HTT IGF1 INA JAGN1 KCNAB2 KIF21B LGI3 MAG MDH2 NARS1 NDUFA10 NDUFA2 NDUFA8 NDUFA9 NDUFS1 NDUFS5 NDUFS8 NEDD4L NEFM NETO2 NLGN2 NTRK2 NUDT21 OXTR PACSIN1 PC PDIA6 PITPNM2 PKM PPFIA3 PPIA PPP1CA PPP2CA PRKCA PRRT2 PTN RAB11B RAB11FIP5 RAB2A RAB3IP RAP2B RNF8 RTCB SEC23A SFPQ SFXN3 SIRT2 SLC12A6 SLC12A9 SLC1A2 SLC1A3 SLC25A11 SLC25A22 SLC25A3 SLC2A1 SLC44A1 SLC4A10 SLC8A2 SNAP25 SNRPA SPTBN1 SRCIN1 STK39 STMN2 STOML2 STRN3 STX1B SYNGR3 SYT1 TCP1 TGFB2 TNR TRIM3 TRIO TUBB3 TUBB4A TUBB4B UQCR11 USP24 VCP WNK1 WWP1 YWHAE YWHAG YWHAQ YWHAZ
Column: elife-28270-fig4-data1.xlsx-Interactome_mapping_cytoscape-Target_ID
Caption: al., 2016; Nakamura et al., 2016; Schwenk et al., 2016; Uezu et al., 2016 (**Figure 4—source data 1**)  Interactome mapping at excitatory and inhibitory synapses

Genes (90): ACO2 ACOX3 AP2B1 ATP1A1 ATP1A2 ATP1A3 ATP2A2 ATP2B2 ATP2B4 ATP5F1A ATP5F1B ATP5F1C ATP5PD ATP5PO ATP6V0A1 ATP6V0D1 ATP6V1A ATP6V1E1 BASP1 C1QA C1QB C1QC CANX CD47 CFL1 CKB CLTC CNP COX4I1 COX5A COX6C COXFA4 DLD DPYSL2 EDC4 FUS FXYD7 GAPDH GNB1 GPM6A HELB HK1 JAGN1 MDH2 NARS1 NDUFA10 NDUFA2 NDUFA8 NDUFA9 NDUFS1 NDUFS5 NDUFS8 NDUFV2 NEFM PDHA1 PKM PPIA RAB2A RAB3IP RAP2B RNF8 SDHB SFXN3 SIRT2 SLC12A5 SLC1A2 SLC1A3 SLC25A11 SLC25A22 SLC25A3 SLC2A1 SLC44A1 SLC4A10 SLC8A2 SNAP25 SPTBN1 STX1B STXBP1 SYNGR3 SYT1 TUBB TUBB2A TUBB3 TUBB4A TUBB4B UQCR11 UQCRC1 VCP YWHAE YWHAQ
Column: elife-28270-fig1-data1.xlsx-TAB_1_-_CHAPS_vs_C12E9-Figure_1_-_Source_Data_1_Proteins_enriched_in_KCC2-AP_using_CHAPS_vs_C12E9_Tab_1_CHAPS_Tab_2_or_C12E9_Tab_3
Caption: pull downs (IgG-AP), confirming the specificity of the C-terminal KCC2 antibody (Figure 1b and **Figure 1—source data 1**)  Proteins enriched in KCC2-AP using CHAPS vs C12E9

Genes (72): ACO2 AP2B1 ATP1A1 ATP1A2 ATP1A3 ATP2A2 ATP2B2 ATP2B4 ATP5F1A ATP5F1B ATP5F1C ATP5PD ATP5PO ATP6V0A1 ATP6V0D1 ATP6V1A ATP6V1E1 BASP1 C1QB C1QC CD47 CFL1 CKB CLTC CNP COX4I1 COX5A COX6C COXFA4 DLD EDC4 GAPDH GNB1 GPM6A HELB JAGN1 NARS1 NDUFA10 NDUFA2 NDUFA8 NDUFA9 NDUFS1 NDUFS5 NDUFS8 NDUFV2 PKM RAB2A RAB3IP RAP2B RNF8 SFXN3 SIRT2 SLC12A5 SLC1A2 SLC1A3 SLC25A11 SLC25A22 SLC25A3 SLC2A1 SLC44A1 SLC8A2 SNAP25 SPTBN1 STX1B STXBP1 SYNGR3 SYT1 TUBB2A TUBB4B UQCR11 UQCRC1 VCP
Column: elife-28270-fig1-data1.xlsx-TAB_2_-_CHAPS_extraction-Figure_1_-_Source_Data_1_Proteins_enriched_in_KCC2-AP_using_CHAPS_vs_C12E9_Tab_1_CHAPS_Tab_2_or_C12E9_Tab_3
Caption: pull downs (IgG-AP), confirming the specificity of the C-terminal KCC2 antibody (Figure 1b and **Figure 1—source data 1**)  Proteins enriched in KCC2-AP using CHAPS vs C12E9

Genes (47): ACO2 ACOX3 ATP1A1 ATP1A2 ATP1A3 ATP2B2 ATP5F1A ATP5F1B ATP5PD ATP5PO BASP1 C1QA C1QB C1QC CANX CFL1 CKB CLTC CNP DPYSL2 FUS FXYD7 GAPDH GNB1 HK1 MDH2 NEFM PDHA1 PPIA SDHB SLC12A5 SLC1A2 SLC25A3 SLC44A1 SLC4A10 SNAP25 SPTBN1 STX1B STXBP1 SYT1 TUBB TUBB2A TUBB3 TUBB4A TUBB4B YWHAE YWHAQ
Column: elife-28270-fig1-data1.xlsx-TAB_3_-_C12E9_extraction-Figure_1_-_Source_Data_1_Proteins_enriched_in_KCC2-AP_using_CHAPS_vs_C12E9_Tab_1_CHAPS_Tab_2_or_C12E9_Tab_3
Caption: pull downs (IgG-AP), confirming the specificity of the C-terminal KCC2 antibody (Figure 1b and **Figure 1—source data 1**)  Proteins enriched in KCC2-AP using CHAPS vs C12E9

Genes (427): AAK1 AARSD1 ABAT ABCC1 ABHD10 ACAT1 ACO2 ACOX3 ACTB ACTC1 ACTG1 ACTN4 ACTR1A ADGRL2 AGO2 ALAD ALB ALDOA ANK2 ANK3 AP2A1 AP2A2 AP2B1 AP2M1 AP2S1 AP3D1 AP3S1 APBA1 APC ARF1 ARHGAP35 ARIH2 ARL6IP5 ASAP2 ATP1A1 ATP1A2 ATP1A3 ATP1B1 ATP1B2 ATP2A2 ATP2B2 ATP2B4 ATP5F1A ATP5F1B ATP5F1C ATP5ME ATP5MF ATP5MK ATP5PB ATP5PD ATP5PO ATP6V0A1 ATP6V0D1 ATP6V1A ATP6V1B2 ATP6V1D ATP6V1E1 ATP6V1F ATP6V1G2 BASP1 BDH1 BIN1 BLTP2 BSN C1QA C1QB C1QC CAMK2A CAMK2B CAMK2D CAMK2G CAMSAP1 CAND1 CANX CAPRIN1 CCT2 CCT3 CCT4 CCT5 CCT6A CCT7 CCT8 CD47 CD5L CEND1 CFL1 CFTR CHD5 CKB CLDN11 CLTC CMPK1 CNP CNTN1 COPA CORO1A CORO1C CORO2A CORO2B COX4I1 COX5A COX5B COX6B1 COX6C COX7A2 COXFA4 CP CPSF6 CRMP1 CRTC1 CSNK2A1 CTNNA2 CYB5R3 CYC1 CYLD DBT DCLK1 DCLK2 DCTN2 DCTN3 DDB1 DDX1 DDX17 DDX3X DDX3Y DDX5 DHX9 DIRAS2 DLAT DLD DLST DNAJA3 DNAJC6 DNM1 DPP6 DPYSL2 DPYSL3 DPYSL5 DST DYNC1H1 DYNC1LI1 EDC4 EEF1A1 EEF1D EEF2 EPB41L3 EPB41L5 ERC1 EWSR1 FAM53C FASN FCGR1A FLII FMR1 FUS FXYD7 GABRA1 GABRA2 GABRB2 GABRB3 GABRG2 GAPDH GFAP GIGYF2 GLS GMFB GNAO1 GNB1 GNB2 GNG7 GPHN GPM6A GPM6B GPR158 GRID2 GRN GSK3B GTF2I GYS1 H2AC21 HELB HK1 HMCN2 HNRNPA0 HNRNPA1 HNRNPA2B1 HNRNPA3 HNRNPAB HNRNPD HNRNPDL HNRNPF HNRNPH1 HNRNPH2 HNRNPK HNRNPL HNRNPU HNRNPUL1 HNRNPUL2 HPX HSP90AA1 HSPA12A HSPA5 HSPA8 HSPA9 HSPD1 IDH3A INA INPP4A ITCH JAGN1 JUP KCNAB2 KIF21B KIF2A KRAS LETM1 LGALS3BP LGI3 LMNB1 LRIG1 LRP1 MACF1 MAG MAP1A MAP1B MAP2 MAP6 MBP MDH2 METAP2 MGA MLF2 MOB4 MOG MRPL13 MT-ATP8 MT3 MYL6 NARS1 NAT10 NCAN NCDN NDUFA10 NDUFA11 NDUFA2 NDUFA5 NDUFA8 NDUFA9 NDUFB10 NDUFB5 NDUFC2 NDUFS1 NDUFS3 NDUFS4 NDUFS5 NDUFS8 NDUFV1 NDUFV2 NEDD4L NEFH NEFL NEFM NES NFASC NFAT5 NLGN2 NPM1 NSF NUCLEOLIN NUDT21 OGDH OLFM4 OXCT1 PABPC1 PACSIN1 PALM PC PCDH19 PCMT1 PDE4DIP PDHA1 PDHB PDIA6 PFKM PGM3 PGRMC1 PHB2 PHF24 PITPNM2 PKM PLP1 PPFIA3 PPIA PPP1CA PPP2CA PPP2R2A PPP3CB PRAF2 PRDX2 PRDX5 PRDX6 PRG4 PRKCG PRP4K PRRT2 PSAP PSMD3 PSPC1 PTN PURA PYGB RAB10 RAB11FIP5 RAB2A RAB3IP RAC3 RALBP1 RAP1A RAP2B REPS1 REPS2 RNF8 RPL22 RPL22L1 RPL27A RPL38 RPL4 RPL7 RPLP0 RPLP1 RPLP2 RPS17 RPS25 RPS3A RPS4X RPSA RTCB RTN4 RYR2 SCN2A SDF2 SDHA SDHB SEC23A SEC31A SF1 SFPQ SFXN3 SIPA1L1 SIRT2 SLC12A5 SLC1A2 SLC1A3 SLC25A11 SLC25A12 SLC25A22 SLC25A3 SLC25A4 SLC25A5 SLC2A1 SLC44A1 SLC4A10 SLC6A11 SLC8A1 SLC8A2 SLX4 SMARCE1 SMPD3 SNAP25 SNAP91 SNCA SNRNP70 SNRPA SNRPD2 SPTAN1 SPTBN1 SRCIN1 STMN2 STOML2 STRN STRN3 STX1B STXBP1 SV2B SWI5 SYN1 SYNGR3 SYNJ1 SYT1 TARDBP TCP1 TF THY1 TIA1 TNR TOP1 TPI1 TRIM2 TRIM3 TRIM9 TRIO TUBA1B TUBA4A TUBB TUBB2A TUBB3 TUBB4A TUBB4B TUFM U2AF1L4 U2AF2 UBC UGGT1 UQCR11 UQCRC1 UQCRC2 USP24 VAMP3 VAPA VCP VIM WWP1 YWHAE YWHAG YWHAQ YWHAZ ZBTB6
Column: elife-28270-fig3-data1.xlsx-99_confidence_1_FDR_Spectra-Unnamed_2
Caption: a 3-fold increase in KCC2 spectral counts in the KCC2-AP in comparison to IgG-AP (**Figure 3—source data 1**)  All validated peptide-spectrum matches for KCC2-AP and IgG-AP

Genes (148): ACAT1 ACO2 ACOX3 ACTN4 ADGRL2 AP2B1 APBA1 ATP1A1 ATP1A2 ATP1A3 ATP2A2 ATP2B2 ATP2B4 ATP5F1B ATP5F1C ATP5PD ATP5PO ATP6V0A1 ATP6V0D1 ATP6V1E1 ATP6V1F BASP1 BSN C1QA C1QB C1QC CAMK2D CAMK2G CANX CAPRIN1 CCT2 CCT5 CCT6A CD47 CFL1 CKB CMPK1 COX4I1 COX5A COX6C COXFA4 CPSF6 CRMP1 CRTC1 CSNK2A1 CTNNA2 DBT DCLK1 DCTN2 DDX1 DDX17 DDX3X DDX5 DHX9 DLD DLST DNAJA3 DNM1 DPYSL2 DPYSL3 DYNC1LI1 EDC4 EWSR1 FASN FLII FUS FXYD7 GLS GNB1 GPM6A GRID2 GTF2I HELB HK1 HMCN2 INA JAGN1 KCNAB2 KIF21B LGI3 MAG MDH2 NARS1 NDUFA10 NDUFA2 NDUFA8 NDUFA9 NDUFS1 NDUFS5 NDUFS8 NEDD4L NEFM NUDT21 PACSIN1 PC PDIA6 PITPNM2 PKM PPFIA3 PPIA PPP1CA PPP2CA PRRT2 PTN RAB11FIP5 RAB2A RAB3IP RAP2B RNF8 RTCB SEC23A SFPQ SFXN3 SIRT2 SLC1A2 SLC1A3 SLC25A11 SLC25A22 SLC25A3 SLC2A1 SLC44A1 SLC4A10 SLC8A2 SNAP25 SNRPA SPTBN1 SRCIN1 STMN2 STOML2 STRN3 STX1B SYNGR3 SYT1 TCP1 TNR TRIM3 TRIO TUBB3 TUBB4A TUBB4B UQCR11 USP24 VCP WWP1 YWHAE YWHAG YWHAQ YWHAZ
Column: elife-28270-fig3-data3.xlsx-C-term_N-term_S940-Figure_3_-_Source_data_3_KCC2_interactors_identified_in_AP_MS_categorized_into_platinum_gold_silver_and_bronze
Caption: established a total list of 150 putative KCC2 partners in our present LC-MS assay (**Figure 3—source data 3**)  KCC2 interactors identified in AP/MS categorized into platinum, gold, silver, and bronze

Genes (61): ACO2 ACTN4 ATP2A2 ATP2B4 ATP5PD ATP6V1E1 ATP6V1F C1QB CANX CCT6A CFL1 COX4I1 CPSF6 CRMP1 CTNNA2 DCTN2 DDX5 DNAJA3 DNM1 DPYSL2 DPYSL3 DYNC1LI1 EWSR1 FLII FUS GLS GPM6A INA JAGN1 KIF21B NUDT21 PACSIN1 PITPNM2 PPFIA3 PPP1CA PPP2CA PRRT2 RAB11FIP5 RNF8 RTCB SEC23A SFPQ SIRT2 SLC1A2 SLC2A1 SLC44A1 SLC4A10 SLC8A2 SNAP25 SPTBN1 SRCIN1 STRN3 SYNGR3 TCP1 TRIM3 TRIO USP24 VCP YWHAE YWHAG YWHAQ
Column: elife-28270-fig3-data3.xlsx-platinum_gold_silver_bronze-GENE_SYMBOL

Genes (136): ACO2 ACOX3 ACTN4 ADGRL2 AP2B1 APBA1 ATP1A1 ATP2A2 ATP2B4 ATP5F1B ATP5F1C ATP5PD ATP5PO ATP6V0A1 ATP6V0D1 ATP6V1E1 ATP6V1F BASP1 BSN C1QA C1QB CAMK2D CAMK2G CANX CAPRIN1 CCT2 CCT5 CCT6A CD47 CKB CMPK1 COX4I1 COX5A COX6C COXFA4 CPSF6 CRMP1 CRTC1 CSNK2A1 CTNNA2 DBT DCLK1 DCTN2 DDX1 DDX17 DDX3X DDX5 DLST DNAJA3 DNM1 DPYSL2 DPYSL3 DYNC1LI1 EDC4 EWSR1 FASN FLII FUS FXYD7 GLS GNB1 GPM6A GRID2 GTF2I HELB HK1 HMCN2 INA JAGN1 KCNAB2 KIF21B LGI3 MAG MDH2 NARS1 NDUFA10 NDUFA2 NDUFA8 NDUFA9 NDUFS1 NDUFS5 NDUFS8 NEDD4L NEFM NUDT21 PACSIN1 PC PDIA6 PITPNM2 PKM PPFIA3 PPIA PPP1CA PPP2CA PRRT2 PTN RAB11FIP5 RAB2A RAB3IP RNF8 RTCB SEC23A SFPQ SIRT2 SLC1A2 SLC1A3 SLC25A11 SLC25A22 SLC25A3 SLC2A1 SLC44A1 SLC4A10 SLC8A2 SNAP25 SNRPA SPTBN1 SRCIN1 STMN2 STOML2 STRN3 SYNGR3 SYT1 TCP1 TNR TRIM3 TRIO TUBB3 TUBB4A TUBB4B UQCR11 USP24 VCP WWP1 YWHAE YWHAG YWHAQ
Column: elife-28270.nxml--Protein_name
Caption: into high-confidence (platinum, gold), moderate-confidence (silver), or lower confidence (bronze) putative KCC2-interactors (Figure 3, **Table 1**)  KCC2 protein partners identified by ME-APsKCC2bKCC2aPACSIN1SLC44A1ATP2B4KIF21BVCPGLSRAB11FIP5SRCIN1RNF8JAGN1PPFIA3SLC2A1YWHAEACTN4CRMP1PITPNM2ACO2COX4I1SLC4A10USP24YWHAGC1QBCCT6ACPSF6DDX5DYNC1LI1SEC23ASLC8A2TRIM3CANXATP5HATP6V1E1DDX17DNAJA3DPYSL3EWSR1MAGMDH2RTCBSNRPASTOML2STRN3YWHAQINAATP6V1FDCTN2CD47ACOX3AP2B1APBA1ATP2A2CMPK1CRTC1CTNNA2FLIIFXYD7GPM6AGRID2NARSNDUFA2NUDT21PPP1CAPPP2CAPRRT2SFPQSIRT2SLC1A2TCP1TRIOPTNRAB2ANDUFS5CCT2DNM1SLC25A11DDX1NEDD4LSYNGR3DLD*SNAP25DDX3XCAMK2GFASNPKMNDUFA9BASP1CKBCOX6CCSNK2A1DHX9*DPYSL2EDC4FUSKCNAB2NDUFA8NDUFS8PDIA6SFXN3*SLC25A22STMN2TNRTUBB4BATP5C1PPIACKMT1COX5AC1QC*NDUFS1WWP1ATP5BCCT5DCLK1SLC25A3SPTBN1TUBB3CAMK2DATP6V0A1CFL1*ATP1A2*ADGRL2BSNDBTGTF2IHELBHK1HMCN2LGI3PCRAB3IPUQCR11ATP1A1ATP5ONDUFA4ATP6V0D1ACAT1*ATP2B2*TUBB4AGNB1C1QANDUFA10RAP2B*SYT1SLC1A3CAPRIN1YWHAZ*ATP1A3*STX1B*NEFMDLST

Genes (180): ACAT1 ACO2 ACOX3 ACTN4 ADGRL2 ADORA3 AP2B1 APBA1 ARHGEF7 ATP1A1 ATP1A2 ATP1A3 ATP2A2 ATP2B2 ATP2B4 ATP5F1B ATP5F1C ATP5PD ATP5PO ATP6V0A1 ATP6V0D1 ATP6V1E1 ATP6V1F BASP1 BDNF BSN C1QA C1QB C1QC CACNA1A CACNA1E CAMK2D CAMK2G CANX CAPN1 CAPRIN1 CCT2 CCT5 CCT6A CD47 CFL1 CKB CMPK1 COX4I1 COX5A COX6C COXFA4 CPSF6 CRMP1 CRTC1 CSNK2A1 CTNNA2 DBT DCLK1 DCTN2 DDX1 DDX17 DDX3X DDX5 DHX9 DLD DLST DNAJA3 DNM1 DPYSL2 DPYSL3 DYNC1LI1 EDC4 EPB41L1 EWSR1 FASN FLII FUS FXYD7 GABRA1 GLS GNB1 GPM6A GPR39 GPR50 GRIA1 GRIA2 GRID2 GRIK2 GRIN1 GRM1 GRM5 GTF2I HELB HK1 HMCN2 HTR2A HTT IGF1 INA JAGN1 KCNAB2 KIF21B LGI3 MAG MDH2 NARS1 NDUFA10 NDUFA2 NDUFA8 NDUFA9 NDUFS1 NDUFS5 NDUFS8 NEDD4L NEFM NETO2 NLGN2 NTRK2 NUDT21 OXTR PACSIN1 PC PDIA6 PITPNM2 PKM PPFIA3 PPIA PPP1CA PPP2CA PRKCA PRRT2 PTN RAB11B RAB11FIP5 RAB2A RAB3IP RAP2B REST RNF8 RTCB SEC23A SFPQ SFXN3 SIRT2 SLC12A5 SLC12A6 SLC12A9 SLC1A2 SLC1A3 SLC25A11 SLC25A22 SLC25A3 SLC2A1 SLC44A1 SLC4A10 SLC8A2 SNAP25 SNRPA SPTBN1 SRCIN1 STK39 STMN2 STOML2 STRN3 STX1B SYNGR3 SYT1 TCP1 TGFB2 TNR TRIM3 TRIO TUBB3 TUBB4A TUBB4B UQCR11 USP24 VCP WNK1 WWP1 YWHAE YWHAG YWHAQ YWHAZ
Column: elife-28270-fig4-data2.xlsx-IPA_protein_mapping-Figure_4_-_Source_Data_2_Ingenuity_Pathway_Analysis_Tab_1_-_IPA_development_and_function_Tab_2_-_IPA_protein_mapping
Caption: had high p values: ion homeostasis, dendritic cytoskeleton rearrangement, and receptor trafficking (Figure 4c–e; **Figure 4—source data 2**)  Ingenuity pathway analysis

Genes (26): ACTN4 AP2B1 ATP5F1B ATP6V0D1 ATP6V1E1 ATP6V1F CANX CD47 CKB CSNK2A1 DNM1 DPYSL2 GRIN1 HTT NEDD4L PACSIN1 PRKCA RAB11B RAB11FIP5 SFPQ SLC12A5 SNAP25 SYT1 YWHAE YWHAG YWHAQ
Column: elife-28270-fig5-data1.xlsx-Allen_Human_brain-Figure_5_-_Source_data_1_Human_brain_RNAseq_data_from_the_Allan_Brain_Atlas_for_receptor_trafficking_node
Caption: in the hippocampus (Figure 5a), amygdala, thalamus, cerebellum and cortex (Figure 5—figure supplement 1; **Figure 5—source data 1**)  Human brain RNAseq data from the Allan Brain Atlas for receptor trafficking node

Paper: PMC5640428
